Gene lists read by software from the paper's tables and supplementary files (Rummagene). Names were converted to human gene symbols, whatever the organism studied; row order is not kept.

Genes (5): TNF ALB VEGFA GAPDH IL6
Column: 41598_2023_Article_33673.nxml--Gene_name
Caption: About 50 mg of liver was weighed and transferred into a **1**  Primer sequence formationIL-6TNFALBVEGFAGAPDH

Paper: PMC10115829
